Paper: PMC4146474
Gene lists read by software from the paper's tables and supplementary files (Rummagene). Names were converted to human gene symbols, whatever the organism studied; row order is not kept.

Column: pone.0104390.s008.docx-0-Unnamed_0
Caption: B-cells in the SI, MLN and spleen by immunohistochemistry (IHC, Figures 5 and 6, **Table S2**)  Comparative immunohistochemistry staining intensities for different markers for dendritic cells, macrophages and B cells. (DOCX)  Click here for additional data file
Genes (5): CD209, CD40, CD68, CD86, IL3RA
